Paper: PMC3958955
Source: Rummagene, which extracts columns of genes from supplementary tables. Genes are given as human symbols even where the study used another organism, and not in the table's order.

Column: CG-15-18.pdf-2-Locus
Genes (10): HTRA2 PRKN LRRK2 UCHL1 PINK1 ATP13A2 PARK7 GIGYF2 PLA2G6 FBXO7

Column: CG-15-18.pdf-2-Gene
Genes (12): FBXO7 UCHL1 LRRK2 ATP13A2 PARK7 SLC41A1 GIGYF2 PLA2G6 PINK1 HTRA2 SNCA PRKN

Column: CG-15-18.pdf-7-Disease
Genes (10): ATN1 ATXN1 ATXN3 TBP PPP2R2B TWNK CACNA1A ATXN10 ATXN7 PRKCG

Column: CG-15-18.pdf-7-Gene
Genes (9): TBP ATN1 ATXN1 PPP2R2B ATXN3 PRKCG CACNA1A ATXN7 ATXN2
